Source: Rummagene, which extracts columns of genes from supplementary tables. Genes are given as human symbols even where the study used another organism, and not in the table's order.

Genes (23): TMEM167A, NELFCD, DNAJB1, ST3GAL1, CD36, GOLGA8B, ATF6, CD83, CYFIP1, RPL26L1, IDH1, MCU, SEC23B, YWHAG, VWA5A, WSB2, MTHFD2, PGM2, MGST1, PLAC8, ITPKB, FSTL3, SKAP2
Column: srep41705.nxml--Gene_symbol
Caption: FDR ≤ 5% with late MO (minimal p – value = 3.51 × 10−6, **Tables 3**)  Top 25 transcripts associating with the late MO assessed by CMR at FDR ≤ 5%WSB2YWHAGMCUFSTL3LOC728855DNAJB1MGST1GOLGA8BSKAP2RPL26L1ATF6PLAC8VWA5ACYFIP1PGM2TH1LIDH1ST3GAL1TMEM167ASEC23BCD83MTHFD2CD36ECRPITPKB

Genes (382): ATXN1, UQCRHL, PANX2, PSMA6, SLC25A37, SNX27, GLT1D1, ZMYND19, VMP1, WSB1, GYG1, ATF6, TDRD9, CTNNA1, RNF181, FAM89A, IL11RA, GCA, FANCD2, BRD9, POGLUT1, ANAPC4, RBM18, FCGR1A, SLC22A4, NKTR, IFTAP, HABP4, SETD2, TRAPPC6A, GOLGA8B, ZNF275, HIGD1A, TAGAP, CR1, MICOS10, PLIN3, KLHDC4, JKAMP, GMFG, SNRK, NT5C, PLA2G15, RASA3, KLHL2, ACSL4, TM9SF3, SUGP2, AGFG1, QPCT, CD55, MCU, CCR2, VCAN, PIK3C2B, SKAP2, CD247, RBM47, CNPY2, MYL6B, ST3GAL1, ZNF211, UTP23, RAB6A, FAM20A, PGM2, ACSL1, SQOR, TTC13, EVI2A, ACOX2, LDOC1, SAR1B, DOCK5, ANXA2, ARF4, WLS, TMEM259, GCN1, COMMD10, MGST1, UBASH3B, PLP2, TIMM21, TM9SF2, LTAP1, ATP6V1A, RPS6KC1, C1GALT1C1, SH3KBP1, COPA, ATP6V1D, FBP1, MAP4K1, SLF2, WDR74, AKNA, BOK, FAM53B, SMPDL3A, VWA5A, CYP51A1, IFT20, LY9, ABCA1, TMT1A, TCEA2, KYNU, LMBR1, TSR2, ACP3, SAMSN1, MCEMP1, SBK1, EVL, TUT4, LGALS1, SCD, RNASE2, SPTLC2, FBLN2, PLAC8, DMWD, YIF1B, RABGGTB, GNG10, GSE1, YIPF4, TXNL1, SDSL, KLF12, ITFG1, SECISBP2, PRDX3, RDH11, ME2, PLBD1, STAB1, TCN2, ZUP1, KMT2E, NPTN, CALU, GPHRA, TLR1, CD163, PLB1, ZNF493, CYB5R1, NUS1, OSTC, CREB5, NXT2, NUCKS1, PDLIM7, CTRC, NPIPB15, GSTO1, MVP, GET1, FSTL3, CCPG1, SDHD, OSBPL11, DRAM1, RNF216, ANKRD33, FPR2, RBMS1, RHOQ, SERPINB1, RPL26L1, MS4A4A, GLMN, ADI1, CYFIP1, ODF2L, ECHDC2, YWHAG, NDUFV1, OTULINL, MMP25, CD36, RPL23A, FARSA, ARPC5, RMDN3, CES1, RNASE3, PAPSS1, KTI12, TBC1D10C, GAPDH, ACACA, PRCP, TXNDC17, TNFAIP6, LY96, CNOT1, GLIPR1, CHD7, CORO1C, RPAIN, SEC24A, MSANTD2, SUMF1, TLE5, ACOX1, LDHA, CD6, IDH1, PSMA1, MPP1, FLVCR2, NIBAN2, DYSF, TOM1L2, CDC25B, AKIRIN2, TXN, DENND2D, ATP5MF, TMEM144, GASK1B, CBX7, PRKCQ, SDCBP, LAMTOR5, SLC9A9, ERLIN2, RUMY4, RGCC, SKAP1, RPL5, MRPL35, WSB2, BEST1, CLYBL, PTPN2, FBRSL1, MTHFD2, STRN4, ECHDC1, SCCPDH, NPL, BLTP3B, S100A12, SH3GLB1, CTBP1, ITPKB, CD93, MIS12, S100A9, NUP205, GLRX, PKM, ZBTB25, DICER1, CBLL1, IFNG, GPX1, CDC40, NELFCD, RNASEH1, PGAM4, GCDH, PMAIP1, CARD16, TMEM165, SCMH1, PPP2CA, G6PD, LILRB4, DNAJB1, RTN3, KANSL3, SLC44A1, RAB10, CREG1, AQP9, SFT2D1, DNAJC13, FCHO2, NCBP1, F5, ZAP70, MOSPD2, SLITRK4, RAB18, NECTIN3, TSPYL2, ZBTB34, MSRB2, ANXA2R, CEMIP2, RAB31, SLC25A42, MYL6, GK, TMEM203, DDOST, SLC26A8, TALDO1, RFX5, CYFIP2, CD83, CEP85L, DPYD, PGAM1, NSF, OVGP1, SIDT1, MPHOSPH8, COP1, AFTPH, POMP, ADAM9, ARRDC4, GBA1, ACSS1, AGAP6, HNRNPU, LTA4H, LAMTOR2, TMEM167A, DCPH1, NLRC4, MTDH, H3-3A, UEVLD, DOK3, PIGF, SEC23B, RAB32, PRKCZ, SUCLA2, HADHB, ADNP, CDK5RAP3, CYSTM1, SNX3, CPD, LIMK2, MCTS1, ANKRD36C, BCAT1, SLC9D1, TIMP1, RTCA, ACSS2, HEBP2, CLIC4, MRPS23, LPCAT3, CCDC136, SLFN11, RALGDS, DDX47, ARL8B, EXOC6, ARHGAP33, SYTL1, ZNF106, ZNF837, DHX30, CLTC, SETD6, GALNT1, SNRPA1, PLEKHA1, CLEC4E, MNDA, POR, IQCN, LGALS8, SDHB, SIRPA, PGD, PDCL3, NDUFAF1, SERPINB8, LXN
Column: srep41705-s2.xls-late_MO-Gene_symbol
Caption: Supplementary Table S3

Paper: PMC5290530
